Gene lists read by software from the paper's tables and supplementary files (Rummagene). Names were converted to human gene symbols, whatever the organism studied; row order is not kept.

Genes (6): FAS, NOX4, GAPDH, CXCL10, CCL5, ICAM1
Column: v1.xml-TABLE_1-Gene_name

Paper: PMC13582576
